Paper: PMC3481011
Gene lists read by software from the paper's tables and supplementary files (Rummagene). Names were converted to human gene symbols, whatever the organism studied; row order is not kept.

Column: ijo-41-04-1387.nxml--Gene_symbol
Caption: was identified from the non-smoker group. This constituted the smoking-associated 7-gene signature for NSCLC (**Table II**)  The identified smoking-associated 7-gene signatureABCA3CRTAC1CYP3A4GPRC5CLTFPIGNSEMA3C
Genes (7): ABCA3, CRTAC1, CYP3A4, GPRC5C, LTF, PIGN, SEMA3C
